Paper: PMC10137164
Gene lists read by software from the paper's tables and supplementary files (Rummagene). Names were converted to human gene symbols, whatever the organism studied; row order is not kept.

Column: Table7.docx-0-Target
Caption: Click here for additional data file
Genes (7): BMPR2, TGFBR2, NRAS, SOS2, PIK3R1, FASLG, PTEN
